Source: Rummagene, which extracts columns of genes from supplementary tables. Genes are given as human symbols even where the study used another organism, and not in the table's order.

Genes (204): A4GALT, ABCC4, ACSL6, ADGRL2, AGER, AGL, AHNAK, AK4, AKAP12, ALPG, ALPL, AMOT, ANKRD6, ANPEP, ANXA8, ANXA8L1, AQP3, ARHGAP35, ASAP2, ATP5F1B, ATP6V0A4, ATP6V0D2, ATP8B1, BIN1, BMPR1A, BSPRY, C13orf42, C1orf226, C4BPB, C6orf132, CACHD1, CACNB2, CADM1, CALB1, CALM2, CCDC141, CD53, CDX1, CDX2, CHI3L2, CIDEC, CLDN10, CLUH, COX4I1, CRIP1, CXADR, CYP2S1, DECR2, DGCR6, DLC1, DNAH3, DNAJC15, DNMT3A, DPPA3, DTNB, DUSP6, EEF1D, EFR3B, EHD4, EMP2, EPB41L1, ERF, F2RL1, FABP3, FAM151A, FARP1, FILIP1, FOXH1, FRMD4B, FUT4, FXYD4, GALNT10, GALNT6, GAS7, GATA6, GJA1, GLIPR2, GLT1D1, GNPDA1, GPRC5A, GTF2A2, HAND1, HAPLN1, HAVCR1, HAVCR2, HIP1, IFITM2, IL34, INPP5D, IQGAP2, JDP2, KCTD15, KHDC1L, KIF13B, KIF17, LARGE2, LAYN, LLGL2, LMOD2, LRP2, MAGI3, MARCKS, MCRIP2, MED13L, MTUS2, MYBL2, MYCT1, MYOF, NDRG2, NDUFV1, NF2, NHERF1, NIM1K, NKD2, NLRP12, NLRP7, NMU, OLFML1, PDGFA, PDHA1, PDLIM1, PHKA1, PIP5K1B, PITPNC1, POMC, POU5F1, PRAP1, PRDX1, PRODH, PROM1, PRPS1, PRR15L, PRR19, PRXL2A, RAB25, RAB3B, RASGRP2, RBPMS2, RFLNA, RGCC, RGPD5, RGPD8, RHPN2, RNF125, RPL24, RPP25, RPS6KA4, RTKN, S100A10, S100A13, S100A14, S100A16, S100A6, SAPCD2, SATB2, SELENOP, SEMA6D, SHROOM3, SLBP, SLC12A3, SLC25A23, SLC25A5, SLC25A6, SLC28A3, SLC4A11, SLC7A4, SLCO2A1, SMOX, SMPDL3A, SPSB4, SPTB, SPTBN1, SPTLC2, ST3GAL2, ST6GALNAC1, STAG3, STMN1, STON2, STXBP6, SYBU, SYT2, TBCA, TCF7L1, TEAD4, TFCP2L1, TMC7, TMEM131L, TMEM160, TMEM45B, TMEM65, TMPRSS13, TMPRSS4, TRIM2, TROAP, TSPAN15, TUBB4A, UGCG, URAD, UTRN, WIPF3, YPEL2, ZFP36L2, ZMIZ1, ZNF589
Column: CPR-57-e13599-s002.xlsx-gene_list-Pre-CTB_210_genes

Genes (93): ABCF2, ABT1, ACTL6A, ADTRP, ANP32A, API5, APLP2, ATP2B1, BMS1, BRIX1, BZW1, CBR1, CCKBR, CCT2, CHORDC1, COPS6, DDX52, DENND4C, DNAJC8, DNMT3L, DNTTIP2, EBNA1BP2, EIF3I, EIF4A1, EIF4A3, ERRFI1, EWSR1, FABP5, GHITM, HSP90AB1, LBR, LRPAP1, MDH2, MED28, MRPL37, MRPL42, MRPS7, MRPS9, MTPAP, NAA50, NABP1, NOP58, NR2F2, NUDC, NUP50, ODAM, PARD6B, PARP1, PHACTR1, PHAX, PHB1, PMPCA, PPP1R14A, PPT1, PSMA5, PSMC1, PSMC2, PSMC4, PSMD1, PSMD12, PSMD14, PSMD4, PSME3, PTN, RAB8A, RAD54L2, RHOBTB1, RP2, RTCB, SALL4, SEH1L, SEMA6A, SERBP1, SET, SGPL1, SH2D4A, SIRAL2, SLC2A3, SMC3, SNW1, STIP1, TIGAR, TMEM245, TMTC3, TPI1, TTC1, TXNL1, USP10, WBP11, WDR43, WDR75, XRCC5, ZNF28
Column: CPR-57-e13599-s002.xlsx-gene_list-CTB_95_genes

Genes (203): ABHD5, ABTB2, ADAMTS20, ADAMTS3, ADRA1D, AFF1, AKAP19, ALAS1, ALOXE3, ANXA1, ARHGAP18, ARHGAP24, ARHGEF10L, ARL4C, ATF3, ATP1A4, ATP2B4, BHLHE40, BNIP2, CAMSAP2, CCR7, CD274, CHMP4B, CKMT1A, CKMT1B, CLEC1A, CNNM2, COBLL1, COL18A1, CPEB4, CPM, CRIP2, CYP19A1, CYP2C18, DCAF12, DCLK1, DEDD2, DEPDC1B, DEPP1, DNAJB9, DPEP2NB, DRC10, E2F8, EAF1, EEPD1, EIF2B2, EPB41L3, ERN1, ERVFRD-1, ERVV-1, ERVV-2, ERVW-1, ESRRG, ETV4, FAM131A, FBXO32, FGD6, FHDC1, FIP1L1, FOSB, FOXO6, FRRS1, FYN, GADD45B, GADD45G, GAL3ST1, GALNT2, GAN, GAS2L3, GCNT1, GMEB1, GOLGA7, GPR68, GRAMD2B, GSE1, GSK3B, HBEGF, HERPUD1, HEXIM1, HOPX, HSD11B2, HSPB8, HTR1D, ID2, IDS, IGF1R, ITPR1, KAZN, KCNN4, KHK, KIF13A, KIF21A, KIF2A, KLHL8, KRT23, KRT80, KYNU, LGALS16, LMO2, LURAP1L, LYPD3, LYPD5, MAFK, MAN1A2, MED10, MED13, MIDN, MLLT1, MREG, MUC15, NATD1, NBPF12, NCOA2, NCOA3, NECTIN3, NEDD4L, NFKBIA, NUS1, OPTC, OTOGL, OTUB2, PABPC1, PAIP2B, PAK3, PDIA3, PDLIM2, PGRMC2, PHLDB3, PHLPP1, PIK3C2A, PITX1, PLCXD1, PLPP3, POU2F3, PPM1B, PPP1CB, PRKAG2, PRKCZ, PRR9, PTPN21, RAB9A, RAI14, RAP1B, RDX, RELT, RHEB, RICTOR, RIPOR2, RND3, RNF11, RNF111, RPS6KA5, RXYLT1, RYBP, SDC1, SEMA7A, SERP1, SERTAD2, SGK1, SIAH1, SIN3B, SLC13A4, SLC19A1, SLC22A11, SLC25A25, SLC40A1, SLC43A2, SLC7A11, SLTM, SMAD7, SMAD9, SMPDL3B, SORBS2, SP6, SPATA13, SPATA6L, SPCS3, SPDYA, SPIRE2, SPTY2D1, STK40, STX5, TBX3, TENT5A, TFAP2C, TGFBR2, TIPARP, TMEM265, TNFAIP2, TNFRSF1B, TNFRSF21, TNS3, TREM1, TREML2, TRIB1, TRIM13, TRPV2, UBALD2, YY1AP1, ZC2HC1C, ZCCHC8, ZNF292, ZNF750
Column: CPR-57-e13599-s002.xlsx-gene_list-Early-STB_207_genes

Genes (199): ABHD14B, ABHD8, ABTB1, ADM2, ALDH1A3, ALDH1L2, AMPD3, ANKRD33, APOBR, ARL4A, ASS1, ATP2A3, BACE2, BBC3, BMP1, BTG1, C11orf68, C1QTNF1, C5AR1, C8G, CALCOCO1, CANT1, CAP2, CASP4, CCDC68, CCRL2, CCSAP, CDKN1A, CGA, CGAS, CGB3, CHAC1, CLEC11A, CLGN, CLIP4, CLTB, COPE, CPD, CPT1A, CREBRF, CSGALNACT1, CSNK1E, CYP11A1, CYP1A1, CYP1B1, DACT2, DDIT3, DEAF1, DEGS2, DENND2D, DHRS2, DPP4, DRAP1, ECM1, EFHD1, EGFL7, EGFR, EHD1, ELL3, EPS8L1, EPS8L2, ERLN, ERO1B, ETV5, EXT1, FAM107B, FAM43A, FBXL20, FDX1, FIBCD1, FICD, FKBP2, FKBP8, FOSL1, FOXO3, FTL, FXYD3, GABARAPL1, GDA, GDF15, GDPD5, GH2, GJB7, GLDN, GNAI2, GNG11, GOLT1A, GPNMB, GPR157, GPRC5C, GRB7, GTF2IRD2B, HACD1, HECA, HES2, HID1, HMG20B, HRH1, IGSF5, INAFM1, INHA, INSR, IRAK2, JUN, JUNB, JUND, KCNE5, KRT18, LAMP3, LHB, LPAR3, LTBP3, MAP1LC3A, MCFD2, MFSD12, MISP3, MKNK2, MOCOS, MORN4, MPC2, MT1G, MT2A, MTSS1, MXI1, NCF4, NDRG1, NEURL1, NPIPB2, OAF, OBSL1, OCEL1, OLAH, OPHN1, OSGIN1, PCK2, PDCD4, PGPEP1, PHOSPHO1, PHYHIP, PHYHIPL, PLEKHA6, PLEKHH1, PLPP5, PPP1R15A, PRLR, PRRG2, PSG4, PSG5, PSG9, RAB11FIP5, RAP1GAP, RASEF, RELA, RHOBTB3, RHOV, RIT1, RNF114, S100A9, S100P, SACK1F, SAT1, SCIN, SEC11C, SH3BP2, SH3GLB2, SH3TC1, SHANK2, SIPA1, SLC16A5, SLC1A4, SLC25A35, SLC2A11, SLC2A12, SLC30A2, SLC38A3, SLC6A9, SORBS1, SPDYC, SPHK1, STRA6, STX11, SVEP1, SYTL3, SYVN1, TBXA2R, TCHH, TFPI2, TIPE1, TK2, TMEM40, TNFRSF10A, TOM1L1, TRIB3, TRIM55, TTC32, UNC13D, WDR45, YPEL3, ZBTB20
Column: CPR-57-e13599-s002.xlsx-gene_list-STB_212_genes

Genes (144): ABCC1, ABHD12B, ADAP2, ADH5, AP1S3, APBB1IP, ARHGAP11A, ARHGAP28, ARMC6, ATIC, ATP6V0E2, ATP7B, BAG2, BLOC1S5, C1orf198, CAD, CAV1, CBLC, CCNB1, CCNB2, CCND1, CCND3, CCT7, CDC20, CEP250, CLMP, CLU, CNN2, CNP, CRTC3, CRYBA2, CTNND1, CTSC, DLX5, DLX6, DMD, EBPL, EED, EEF1AKMT1, EIF2AK4, ELOVL6, EPN3, ERVH48-1, ERVMER34-1, ESD, EXTL2, FADS2, FCHSD2, FGFR1, FSTL1, GAMT, GJA5, GNB4, GRAMD2A, GTF3C1, HIF1A, HSPA2, HVCN1, HYCC1, IVNS1ABP, JAM3, KCNK5, KIAA1217, KIAA1586, KLHL23, LAPTM4B, LDLRAD3, LGALS3, LIMS1, LMO7, LNX1, LTBR, MAGED1, MAP2K3, MMP19, MSI2, MYL11, MYLK, MYO18A, MYO7A, NAP1L4, NAT10, NBDY, NCAPD2, NEK6, NET1, NME4, NR1H3, NRP1, NRP2, NUP37, OLA1, PAICS, PAK6, PDGFB, PEBP1, PEG10, PHC1, PHF6, PLD6, PLEKHG4B, PLK2, PPM1F, PPP2R3A, PRDM5, PRXL2C, PXN, PYGL, RACGAP1, RBBP4, RCN2, RNF157, ROBO1, RPIA, RPL39L, RXRA, SGCE, SHPK, SKP2, SLC18B1, SLC19A3, SLC29A1, SLC41A1, SMARCA2, SMYD2, STEAP1, STK26, SYNGR1, TAF9B, TANC2, TCEA3, TCEAL7, TFDP2, THEM4, THYN1, TMEM123, TRMT1L, TYMS, UCP2, USB1, VCL, VGLL1, VMA21, WDR77
Column: CPR-57-e13599-s002.xlsx-gene_list-Early-EVT_146_genes

Genes (387): AADACL3, ACAN, ACVRL1, ADA, ADAM12, ADAM19, ADAM28, ADAM8, ADAMTSL4, AFAP1, ALDH2, ALDH3B1, ALS2CL, AMIGO2, AMZ1, ANKRD24, ANKRD50, ANKRD53, ANTXR2, ANXA4, APH1B, APOL6, ARHGAP31, ARHGDIB, ARHGEF16, ARHGEF2, ARSA, ARSK, ART4, ASAP3, ASCL2, ASPSCR1, ATOSB, B2M, B3GNT7, B4GALT7, BEAN1, BRI3, BST1, BST2, C12orf75, C1QTNF6, C1orf115, C1orf122, CALD1, CAPG, CAPS, CAV2, CAVIN3, CCDC80, CCDC81, CCDC88A, CCNG2, CCR1, CD151, CD276, CEBPD, CIMAP1B, CKAP4, CLDN19, CMKLR2, CMPK2, CMTM3, COL27A1, COL4A1, COL4A2, COL5A1, COL6A1, CORO1B, COTL1, COXFA4L3, CRISPLD1, CRYBG3, CSF1R, CUX1, CYFIP2, DAPP1, DDX60, DDX60L, DENND2A, DEPDC7, DHRS3, DIO2, DNM2, DOCK5, DPEP1, DSEL, DTX3L, EBI3, ECH1, EFNA1, EFNB1, EHBP1, ELOVL2, ENG, EPHB3, EPSTI1, ERBB2, ERGIC1, EVA1B, F8A3, FAM114A1, FAM78A, FAM89A, FAT2, FBLIM1, FGFRL1, FHOD3, FKBP7, FLT4, FN1, FSTL3, GAA, GALNT1, GBP1, GBP2, GLIPR1, GM2A, GNG4, GPC3, GPC4, GPR146, GPX8, GRK5, GSDMD, GSN, HAPLN3, HCAR2, HEG1, HELZ2, HERC6, HGSNAT, HINT1, HLA-B, HLA-E, HLA-G, HNMT, HPGD, HSPG2, HTRA1, HTRA4, ICA1L, ID3, IDH2, IFI16, IFI27, IFI30, IFI35, IFI6, IFIH1, IFIT1, IFIT3, IFIT5, IFNAR1, IFNAR2, IFNGR2, IGF2, IGFBP3, IKBIP, IL13RA1, IL1R1, IL1RAP, IL2RB, IMPG1, INPP4B, IRF2, IRF9, ISG15, ISM2, ITGA1, ITGA5, ITGB1, ITM2B, JAK1, KDELR3, KIF12, KLF6, KLHL5, KRT19, KRT7, LDLRAD2, LGALS1, LGALS3BP, LHFPL6, LIFR, LIMS2, LIPA, LITAF, LMF2, LNPEP, LOXL1, LRRC32, LRRFIP1, LVRN, LY6E, LY6K, MACF1, MAMDC2, MAPK12, MARVELD1, MBD2, MCAM, MFAP2, MFAP5, MFSD2A, MGAT5, MICAL3, MMP14, MMP2, MORF4L2, MRC2, MSN, MST1, MT1E, MT1F, MT1X, MTCL2, MX1, MXD4, MYADM, MYCL, MYH9, MYL12A, N4BP3, NAV1, NCKAP5L, NCOA1, NIPAL2, NMRK1, NOTCH2, NOTUM, NPC2, NREP, NRIP1, NTN4, OAS1, OAS3, P3H1, P4HA1, P4HA2, PAG1, PALLD, PARP10, PARP12, PARP14, PARP9, PBXIP1, PCDH10, PCED1B, PCSK1N, PCSK5, PCSK6, PDCD1LG2, PDIA5, PDLIM5, PFN1, PHF11, PITPNM1, PLA2G10, PLA2G7, PLAC8, PLCD4, PLOD1, PLOD2, PLP2, PLSCR1, PLXNB2, POLD4, PPM1L, PPP1R14B, PPP3CA, PRSS22, PSMB8, PSMB9, PSME1, PTH1R, PTK2B, PTOV1, PTPN3, PTPRA, PTPRF, PXDN, QSOX1, RABAC1, RALBP1, RAP2B, RASGRF2, RASSF6, RBMS2, RBPMS, RECK, RIGI, RNF213, RNPEP, RRAS, RTN4R, S100A11, SASH1, SCARA3, SELENOM, SERPINB1, SERPINB6, SERPING1, SFXN3, SH3BGRL, SH3BGRL3, SH3PXD2B, SH3RF1, SHROOM4, SLC15A3, SLC16A3, SLC16A4, SLC25A15, SLC27A1, SLC28A2, SLC2A10, SLC39A8, SLC41A2, SLC4A7, SLC67A1, SLC6A2, SLC9D1, SLFN5, SMTN, SNN, SOWAHC, SP100, SP110, SPAG4, SPARC, SPATA20, SPON2, SRGAP2C, SRI, STAT1, STAT2, STAT6, SYDE1, TAGLN, TAGLN2, TAP1, TAPBP, TCEAL1, TCEAL4, TCIRG1, TCP11L1, TFPI, TGFB2, THNSL2, TIMP1, TIMP2, TLN1, TMC6, TMCO4, TMEM134, TMEM200A, TMEM217, TMEM45A, TMSB10, TNFRSF25, TP53I3, TPGS1, TPM1, TPM2, TRAPPC1, TRIM14, TRIM21, TRIM22, TRIM38, TRIQK, TSC22D3, TSPO, TTYH3, TUBB6, TYMP, UBASH3B, UBE2L6, UBXN11, UNC93B1, USP18, VGLL3, VMAC, WIPF1, WNT7A, XYLT1, ZC3HAV1, ZNF462
Column: CPR-57-e13599-s002.xlsx-gene_list-EVT_394_genes

Paper: PMC11150133
